Paper: PMC2262891
Source: Rummagene, which extracts columns of genes from supplementary tables. Genes are given as human symbols even where the study used another organism, and not in the table's order.

Column: 1471-2407-8-50.nxml--Gene
Caption: the polymerase chain reaction-restriction fragment length polymorphism (PCR-RFLP) approach to determine the genotypes of GSTP**1**  Characteristics of the studied polymorphisms with primer sequences and restriction enzymesGSTP1ABCB1MTHFRTYMSERCC2XRCC1
Genes (6): ABCB1, ERCC2, GSTP1, MTHFR, TYMS, XRCC1
